Gene lists read by software from the paper's tables and supplementary files (Rummagene). Names were converted to human gene symbols, whatever the organism studied; row order is not kept.

Genes (27): CAPN1, CDC42, CDKN1A, COL4A2, EIF2S1, FGA, GADD45B, HRAS, HSPB1, KRAS, MAP2K2, MAPK1, MAPK10, MAPK3, MAPK9, PLCB1, PLCD1, PPP2CA, PPP2R1A, PPP3CB, PRKCB, PRKCE, PTPN11, SHC1, TUBA1A, TUBA4A, YWHAB
Column: v1.xml-Table_2-GENE_PROTEIN

Paper: PMC7718399
